Paper: PMC10148808
Source: Rummagene, which extracts columns of genes from supplementary tables. Genes are given as human symbols even where the study used another organism, and not in the table's order.

Column: 41598_2023_34027_MOESM3_ESM.xls-Sheet1-WNT5A
Caption: satisfied the scale-free network distribution when the soft threshold power β = 9 (scale-free R**2**)  Supplementary Information 3
Genes (160): ABCB4, ABCG1, ABCG2, ACAD11, ACAN, ACE, ACHE, ADORA1, AGER, AGMO, AGT, AKR1C2, ALDH1L2, ALPI, ANGPTL8, AOX1, APOD, AQP4, AQP9, ATF3, ATP1A3, B4GALNT1, BAAT, BCAT1, BCO1, BIRC5, CA1, CCND2, CD22, CD36, CDH13, CDKN3, CES3, CETP, CH25H, CHIT1, CHKB, CIDEC, COL1A2, COL3A1, CPT1B, CRP, CSAD, CXCL12, CYP1B1, CYP21A2, CYP24A1, CYP2C8, CYP3A5, DES, DGKH, DGKI, DNM1, EGFR, EIF4A1, ELOVL2, ENPP1, ENPP2, EPO, F2, FGF7, FGFR2, FN1, FOLH1, FOXM1, GABBR1, GAREM2, GCH1, GDF15, GJB2, GJC2, GNRH1, GPX2, HMMR, HP, HRH1, HRH2, HSD17B3, IBSP, IGF2BP2, KAT2A, KCNJ5, KCNK9, KCNMA1, KDR, LAMA2, LCAT, LCN2, LGALS3, LGALS4, LIPG, LPIN3, LPL, LRRK2, MDK, MET, MIF, MMP1, MMP13, MMP7, MMP9, MOGAT3, MTHFD2, MYOT, NGFR, NOS2, NR4A2, NTS, ORM1, PECAM1, PFKFB3, PHGDH, PIEZO2, PLA1A, PLA2G1B, PLA2G4C, PLA2G6, PLCB4, PLK1, POLG2, PTGS2, PTHLH, PYCR1, RAD54L, RARRES2, S100A8, S100A9, SCG5, SCN4A, SCN9A, SELE, SELP, SERPINA1, SERPINF1, SERPINF2, SLC10A6, SLC16A6, SLC22A4, SLC5A1, SLC5A4, SLC5A8, SLC6A1, SLC6A8, SLC7A7, SLC8A1, SLPI, SNAP25, SOD3, SPHK1, SPINK1, TF, TFF1, TFR2, TM6SF2, TNFRSF11B, TNXB, TRIB1, UGT1A10, UGT1A8, VCAN
